Paper: PMC8826568
Gene lists read by software from the paper's tables and supplementary files (Rummagene). Names were converted to human gene symbols, whatever the organism studied; row order is not kept.

Column: fbioe-09-781268.nxml--Gene
Caption: were calculated by the 2−ΔΔCt method. The primers used for qRT-PCR are presented in **Table 1**  Sequences of primers used for qRT-PCRGAPDHCOLIOCNOPNCD86CD206Arg-1iNOS
Genes (5): MRC1, SPP1, BGLAP, CD86, GAPDH
